Paper: PMC8321658
Gene lists read by software from the paper's tables and supplementary files (Rummagene). Names were converted to human gene symbols, whatever the organism studied; row order is not kept.

Column: LSA-2020-00910_TableS1.xlsx-Total_Screen-Gene_Symbol
Genes (218): ACTR2, ACTR3, ADAM10, AMPH, AP1B1, AP1M1, AP1M2, AP2A1, AP2A2, AP2B1, AP2M1, AP3D1, AP4E1, ARF1, ARF6, ARFIP2, ARPC1B, ARPC2, ARPC3, ARPC4, ARPC5, ARRB1, ARRB2, ASAP2, ATG12, ATM, ATP6V0A1, BECN1, BET1, BET1L, BIN1, CAMK1, CAV1, CAV2, CAV3, CBL, CBLB, CBLC, CDC42, CFL1, CIB1, CIB2, CIB3, CLINT1, CLTA, CLTB, CLTC, CLTCL1, COPA, CYTH3, DAB2, DIAPH1, DNM1, DNM2, DNM3, EEA1, EFS, EPN1, EPN2, EPN3, EPS15, EPS15L1, ERC1, EZR, FYN, GIT1, GORASP1, GOSR1, GOSR2, GRB2, HGS, HIP1, HIP1R, IFT22, IFT27, IP6K3, ITSN1, ITSN2, LIMK1, MAP1LC3A, MAP4K2, MAPK8IP1, MAPK8IP2, MAPK8IP3, NEDD4, NEDD4L, NSF, PACSIN1, PACSIN3, PAK1, PDCD6IP, PI4KA, PICALM, PIK3C2G, PIK3CG, PIP5K1A, RAB10, RAB11A, RAB11B, RAB11FIP5, RAB12, RAB13, RAB14, RAB15, RAB17, RAB18, RAB19, RAB1A, RAB1B, RAB20, RAB21, RAB22A, RAB23, RAB24, RAB25, RAB26, RAB27A, RAB27B, RAB28, RAB29, RAB2A, RAB2B, RAB30, RAB31, RAB32, RAB33A, RAB33B, RAB34, RAB35, RAB36, RAB37, RAB38, RAB39B, RAB3A, RAB3B, RAB3C, RAB3D, RAB40A, RAB40B, RAB40C, RAB41, RAB42, RAB43, RAB4A, RAB4B, RAB5A, RAB5B, RAB5C, RAB6A, RAB6B, RAB6C, RAB7B, RAB8A, RAB8B, RAB9A, RAB9B, RABGEF1, RABL2B, RABL3, RAC1, RHOA, ROCK1, ROCK2, SAR1A, SEC13, SEC22B, SEC22C, SH3GLB1, SH3GLB2, SNAP23, SNAP25, SNAP29, SNAP91, SNAPIN, SNPH, SNX1, SNX2, STAU1, STX10, STX11, STX12, STX16, STX17, STX18, STX19, STX1A, STX1B, STX2, STX3, STX4, STX5, STX6, STX7, STX8, SYNJ1, SYNJ2, SYT1, SYT2, TNIK, TSG101, VAMP1, VAMP2, VAMP3, VAMP4, VAMP7, VAMP8, VAPA, VAPB, VAV2, VCP, VPS4A, VTI1A, VTI1B, WAS, WASF1, WASF2, WASF3, YKT6

Column: LSA-2020-00910_TableS1.xlsx-Total_Screen-Rep_1_75_cut_off
Genes (112): ADAM10, AMPH, AP1B1, AP2A1, AP2A2, AP2B1, AP2M1, ARF1, ARF6, ARRB1, ARRB2, ATG12, ATM, ATP6V0A1, BECN1, BET1, BET1L, BIN1, CAMK1, CAV1, CAV2, CBL, CBLB, CDC42, CFL1, CIB2, CLINT1, CLTA, CLTB, CLTC, CLTCL1, DNM1, DNM2, EEA1, EPN3, EPS15, EPS15L1, EZR, GIT1, GOSR1, GOSR2, GRB2, HIP1, ITSN1, ITSN2, LIMK1, MAP1LC3A, MAP4K2, MAPK8IP3, NEDD4, NSF, PAK1, PI4KA, PICALM, PIK3C2G, PIK3CG, PIP5K1A, RAB11A, RAB11B, RAB18, RAB1A, RAB27A, RAB28, RAB29, RAB2A, RAB31, RAB33A, RAB38, RAB39B, RAB3A, RAB3B, RAB40A, RAB4B, RAB5A, RAB5B, RAB5C, RAB6A, RAB7B, RAB8A, RAB9A, RHOA, SEC22B, SEC22C, SNAP23, SNAP25, SNAP29, SNAP91, SNPH, SNX1, SNX2, STAU1, STX11, STX17, STX18, STX1A, STX1B, STX2, STX3, STX5, STX6, SYNJ1, SYNJ2, SYT1, TSG101, VAMP1, VAMP2, VAMP3, VAPB, VAV2, VCP, VPS4A, WAS

Column: LSA-2020-00910_TableS1.xlsx-Total_Screen-Rep_2_75_cut_off
Genes (61): ADAM10, AMPH, AP1B1, AP2A2, AP2B1, ARF6, ARRB1, ASAP2, ATG12, BECN1, BET1L, BIN1, CAV3, CLTB, CLTCL1, DNM2, EEA1, EPN3, EPS15L1, EZR, ITSN2, MAP1LC3A, MAPK8IP3, NEDD4, PICALM, PIK3C2G, RAB11A, RAB18, RAB1A, RAB27A, RAB28, RAB29, RAB2A, RAB39B, RAB3A, RAB3B, RAB4A, RAB5B, RAB6A, RAB7B, RAC1, ROCK1, SEC13, SEC22B, SNAP25, SNPH, SNX2, STAU1, STX11, STX18, STX1A, STX1B, STX2, STX3, STX5, TSG101, VAMP1, VPS4A, WAS, WASF1, WASF2

Column: LSA-2020-00910_TableS1.xlsx-Hit_Selection-Gene_Symbol
Genes (40): AMPH, AP1B1, AP2A2, AP2B1, ARF6, ARRB1, ATG12, BECN1, BIN1, CLTB, CLTCL1, DNM2, EEA1, EPN3, EPS15L1, ITSN2, MAP1LC3A, NEDD4, PICALM, PIK3C2G, RAB11A, RAB1A, RAB27A, RAB28, RAB2A, RAB39B, RAB3A, RAB3B, RAB5B, RAB6A, RAB7B, SNPH, SNX2, STAU1, STX11, STX5, TSG101, VAMP1, VPS4A, WAS

Column: LSA-2020-00910_TableS2.xlsx-siRNAs-siRNAs_purchased_from_Horizon_Discovery
Genes (12): CHMP1A, CHMP1B, CHMP2B, CHMP3, CHMP4A, CHMP4B, CHMP4C, CHMP5, CHMP6, TSG101, VPS4A, VPS4B
